Paper: PMC2883595
Gene lists read by software from the paper's tables and supplementary files (Rummagene). Names were converted to human gene symbols, whatever the organism studied; row order is not kept.

Column: pgen.1000983.s002.xls-Up-genesymbol
Caption: list of modified genes, sorted by the mean of fold change, is shown in **Figure S2**  Complete list of modified genes upon p400 knock-down, sorted by the mean of fold change.(0.17 MB XLS)  Click here for additional data file
Genes (377): ABAT ABITRAM ABLIM1 ACOT4 ACSS2 ACTA2 ADCK1 ADCYAP1R1 AGGF1 AHNAK2 AK3 AKR1C3 ALDH6A1 ALOX5 AMN1 ANXA4 APOBEC3B APOBEC3F ARHGAP27 ARHGAP29 ARL4C ARMCX1 ASNS ASS1 ATOSA ATP6V0D1 ATXN3 BABAM2 BACH2 BBS2 BBS9 BCAS3 BCKDHA BCL2L1 BEX4 BHLHE40 BIRC3 BMP4 BTN3A2 CAMK2D CAPG CAPNS1 CARD11 CAV1 CAV2 CCDC25 CCDC50 CCDC69 CCND2 CCNG1 CCNYL1 CD180 CD82 CDA CDIPT CDKN1A CELA3A CEP19 CFAP263 CLDN1 CLTCL1 CMBL COL6A3 COMMD7 CPA4 CPEB2 CRMP1 CRYAB CTSB CTSF CXCL16 CYB5D2 CYFIP2 CZIB DAB2 DCAF10 DCAF11 DCBLD1 DDB2 DDIT3 DDIT4 DET1 DHRS4 DHRS4L2 DNAI3 DNAJB2 DNAJC28 DOCK11 DOCK8 DOK5 DRAM1 DRC9 DUSP10 DUSP14 DYSF ECH1 EDIL3 EDN1 EEIG1 EHHADH EIF4E3 ELFN1 EPAS1 EPB41L4A ERMARD ESM1 ETS1 EXOC2 FAM149B1 FAM234A FAP FBXO32 FDXR FJX1 FLG FOSL2 FRMD6 FSTL4 FTH1 FTL FUCA1 GABARAP GADD45A GALNT17 GALNT5 GDF15 GGPS1 GNG11 GNPTAB GPR137B GPX4 GRAMD2B GRAMD4 GSTM3 GSTM4 GSTZ1 GTF3A GUCY1A2 GULP1 GXYLT2 HDAC9 HECTD3 HEPHL1 HERC6 HLCS HMGCL HSD17B4 HTRA1 IFTAP IGDCC4 IGFBP4 IL1RAP IMPACT INPP5D ITGA2 ITGA3 JMY KCNA6 KCNB2 KCTD18 KDELR3 KDM7A KLF13 KLF5 KLF6 KLHDC2 KLHL24 KLHL27 KLHL5 KRT17 KRT34 KRT6B KRT75 L1CAM LAMB3 LAMC2 LBH LHPP LMBR1L LMCD1 LOXL4 LPAR5 LRRC23 LRRN1 MAF MANSC1 MAOB MAP2K5 MAP3K7CL MAP4K4 MCC MDM2 MICAL2 MIMS1 MLYCD MMP24 MMP9 MOB3B MORN2 MOXD1 MTSS1 MXRA7 MYC MYO1D MYO1E MYO6 NAV3 NCF2 NCK2 NDRG1 NEFL NEK7 NHERF1 NLRP10 NNMT NRBP2 NSG1 NUPR1 OAS3 OLAH OPTN PARD6G PARP11 PARP12 PARP14 PARP16 PARVG PCDHB11 PCDHB14 PCMTD2 PDCD4 PDE5A PGM1 PHLDA1 PHLDA3 PIEZO2 PIK3IP1 PIK3R2 PINK1 PLA2G4C PLA2G7 PLA2R1 PLAU PLD1 PLEKHH1 PLEKHM1 PLK2 PLK3 PMEPA1 PNPLA8 PNRC1 PRICKLE1 PRKG1 PTCHD4 PTP4A3 RAB15 RAB27B RAB40B RAB43 RAP2B RBL2 RBP1 RCAN2 REEP1 REEP6 RFX5 RHOBTB1 RNASEL RNF122 RNF141 RNF187 RNLS RPS27L RRAGA RRAGC RRAGD RRM2B RUNX1 RWDD2B S100A10 S100A2 SAMD15 SAMD5 SAMD9 SAMD9L SCCPDH SCEL SCG5 SCN2A SCP2 SDC3 SEMA4F SEMA7A SERPINB1 SERPINE2 SESN1 SESN3 SLC1A1 SLC22A5 SLC2A3 SLC30A9 SLC38A7 SLFN5 SLN SLU7 SMIM19 SMOX SNAI2 SNX10 SNX2 SOX4 SPOCK1 SQSTM1 SRGAP1 STAT3 SYNC SYNJ2 SYTL5 TAOK3 TAP1 TAPBP TBCEL TBL1XR1 TCP11L2 TDRD7 TEX9 TFDP2 TGFBI TLE1 TLN2 TMEM14C TMEM229B TMEM255A TMEM54 TNFRSF9 TOP2B TOX TP53INP1 TRADD TRANK1 TRIB1 TRIM21 TRIM22 TSHZ2 TSPAN33 TSPAN5 TTLL1 UFC1 UROS USP18 VPS39 WASHC2A WASHC2C WBP1L WDR45 WDTC1 WIPI1 WNT5B XIRP1 XPC YPEL2 ZBTB38 ZER1 ZFP36L1 ZFTRAF1 ZFYVE1 ZMAT3 ZNF32 ZNF354A ZNF558 ZNF585B ZNF641 ZNF658 ZNF765 ZNG1B ZSCAN31 ZYG11B

Column: pgen.1000983.s002.xls-Down-genesymbol
Genes (369): AAK1 AAR2 ACLY ADGRL3 AFG2A AGPAT1 AKAP5 ALG3 AMER1 ANP32E ARHGAP11A ARHGAP11B ARHGEF39 ARL6IP1 ARL6IP6 ARV1 ASPM ATAD2 ATAD5 ATL2 AURKA BAG2 BAZ2A BORA BRIP1 BRIX1 BUB1 BUB1B C14orf93 C18orf54 C5orf34 CA2 CAMSAP2 CBFB CCDC150 CCDC18 CCDC34 CCDC47 CCNA2 CCNB1 CCNE1 CCNE2 CCNF CCP110 CD200 CDC25A CDC25C CDC45 CDCA2 CDCA3 CDKN1B CENATAC CENPE CENPF CENPI CENPK CENPL CENPQ CENPU CEP128 CEP20 CEP295 CEP55 CEP57 CEP57L1 CEP85 CGAS CHD9 CHEK1 CIP2A CIT CKAP2L CKAP5 CKS1B CLSPN CMC2 COL5A2 CRABP2 CUZD1 CYB5A CYP24A1 DAW1 DCC DCK DCP1A DDX21 DEPDC1 DIAPH3 DLGAP5 DNA2 DPAGT1 DPYSL2 DSC2 DSE DTL DZIP3 E2F3 E2F8 EBPL EIF5A2 ELOVL6 EMD EP400 ERCC6L ERI2 ESCO2 ESPL1 ESYT1 EXO1 EZH2 FAM3C FANCA FANCI FBN2 FBXO5 FBXO9 FEN1 FIRRM FOXM1 G2E3 GEN1 GFM1 GINS1 GJA1 GNAQ GOLGA4 GPD2 GPR63 GRID2 H1-1 H2AC12 H2AC13 H2AC14 H2AC15 H2AC4 H2AC6 H2BC11 H2BC12 H2BC14 H2BC15 H2BC9 H3C1 H3C10 H3C2 H3C4 H4C11 H4C12 HACD2 HASPIN HAUS6 HECTD2 HELLS HK2 HMGB2 HMMR HOXB6 HSD17B11 HSPA1A HSPA1B IGF2BP2 IQGAP3 ITGA4 JADE1 JADE2 JMJD6 KCNQ5 KHDC4 KIF11 KIF14 KIF15 KIF18A KIF18B KIF20A KIF20B KIF24 KIF2C KIF4A KIFC1 KLHL8 KMT2A KMT5A KNL1 KNSTRN KNTC1 KRT80 LATS1 LCOR LGI2 LIN28B LIN9 LMNB1 LRRC8B LYAR MAD2L1 MAP1B MASTL MBOAT7 MCM10 MCM8 MED11 MICA MIS18BP1 MKI67 MLEC MLLT11 MMS22L MPHOSPH9 MRM2 MT1E MT1X MTFR2 MYEF2 NAA25 NAPEPLD NCAPD2 NCAPD3 NCAPG NCAPG2 NCAPH NCEH1 NDC80 NEIL3 NEK2 NET1 NFAT5 NMU NSD3 NUF2 NUP58 NUSAP1 OPHN1 ORC1 P2RX5 PABIR2 PCDH18 PCLAF PFDN4 PHIP PHTF2 PIGW PIK3C2A PIMREG PLK1 PLK4 PLOD3 PLP2 PLS1 POC5 POLA1 POLE POLQ POLR3G POM121C PPME1 PPP6R3 PRC1 PRLR PRR11 PSMC3IP PTBP2 PTPRF PTPRK PTTG1 PYROXD1 QRFPR QSER1 RAD51AP1 RAD54L RBM14 REEP4 RETSAT RFWD3 RNF121 RNF5 RPGRIP1L RPL27A RPL32 RPL7A RPS26 RRM2 RTKN2 RTTN RUMY1 SCML1 SELENOT SEMA3E SERPINH1 SGCB SGO1 SGO2 SHCBP1 SKA2 SKA3 SKP2 SLC1A3 SLC29A1 SLC39A14 SLC39A6 SLC41A2 SLC4A2 SLC4A8 SLC7A2 SLCO4A1 SMAD2 SPAG5 SPC24 SPC25 SPIN4 SPOPL SPRING1 SPTY2D1 SRPRB SSR2 ST6GALNAC5 STIL STK35 SUN2 SUZ12 SV2A TAS2R13 TAS2R14 TAS2R19 TAS2R20 TAS2R4 TBC1D31 TCERG1 TDG THBS1 TICRR TLCD4 TLR4 TLR6 TMED10 TMEM87A TMEM97 TMPO TNC TNPO2 TOP2A TPX2 TRAPPC2 TRERF1 TRMT6 TROAP TTF2 TTK TXNIP UBE2C UBE2S UBE2T UGGT1 ULBP3 USF3 USP1 USP14 USP37 UTP20 VDAC2 WDR62 WDR76 WEE1 WNK1 WWP1 XRCC2 YEATS2 ZNF280C ZNF699 ZNF827 ZWINT
